Paper: PMC5688814
Gene lists read by software from the paper's tables and supplementary files (Rummagene). Names were converted to human gene symbols, whatever the organism studied; row order is not kept.

Column: 12985_2017_882_MOESM1_ESM.docx-2-gene
Caption: fewer exons, and are expressed at much lower levels than protein coding genes (PCGs) [27–3**1**]  Supplemental figures and tables. (DOCX 1754 kb)
Genes (727): AARS1, ABCA1, ABCC4, ACBD3, ACBD7, ACSL3, ACSL6, ACTC1, ACVR1, ADAM11, ADAMTS15, ADHFE1, ADRA1A, AGO3, AHCYL2, AIF1L, AKAP17A, AKAP8L, AKT2, ALDH1L2, ALG2, ALKBH1, AMMECR1, ANKRA2, ANKRD33B, ANKRD34B, ANKUB1, ANLN, AQR, ARB2A, ARGLU1, ARHGAP11B, ARHGAP23, ARHGAP27, ARHGAP5, ARHGAP9, ARHGEF39, ARHGEF6, ARL14EPL, ARL17A, ARLN, ARMC2, ARMC3, ARMC6, ARMH4, ARSB, AS3MT, ASF1B, ASNS, ASPM, ASS1, ATAD5, ATF6B, ATG16L2, ATG2B, ATXN1, ATXN2, AURKB, B3GAT3, BAMBI, BBC3, BCL2L12, BCL2L2, BCL2L2-PABPN1, BHLHE23, BHLHE40, BICDL1, BIRC5, BLTP3A, BMP2, BOK, BORCS5, BORCS7, BRI3BP, BRIP1, BTBD17, BUB1B, C18orf54, C1GALT1C1, C1QTNF6, C1R, C1RL, C1orf216, C21orf58, C2CD2L, C2CD4C, C2orf92, C5, C6orf118, C8orf44-SGK3, CA2, CAGE1, CAMK2D, CAMKMT, CARS1, CAVIN4, CBARP, CBX4, CCDC186, CCDC81, CCN2, CCNB1, CCNB2, CCNO, CD248, CD82, CD9, CDC20B, CDC42EP1, CDC45, CDC7, CDCA3, CDCA7, CDH20, CDH24, CDK1, CDK2, CDK2AP2, CDKN2AIP, CDKN2C, CDT1, CEBPB, CENPH, CENPK, CENPM, CENPN, CENPO, CENPU, CEP152, CEP78, CFAP210, CFAP276, CFAP52, CHAC1, CHAF1A, CHRAC1, CHRNA1, CHRNA3, CILP2, CKAP2, CKLF, CKLF-CMTM1, CKS1B, CLEC11A, CLK4, CLSPN, CMTM1, COBL, COG3, COQ10B, CPEB3, CPXM1, CRACR2A, CREB3L1, CREB3L2, CREBRF, CREG1, CRY1, CRY2, CSGALNACT1, CSRNP1, CSRP2, CTH, CTSC, CTSF, CUL3, CYP26B1, CYP27C1, CYREN, DARS2, DBF4B, DBX1, DCAF16, DDIT3, DDIT4, DDR2, DDX11, DDX3Y, DELE1, DEPDC1, DEPDC1B, DGKB, DGKG, DHFR, DHRS11, DIRAS2, DKC1, DLGAP5, DLL3, DNA2, DNAI1, DNAJB11, DNAJB9, DNAJC1, DNAJC3, DNPH1, DORIP1, DPM3, DPY19L2, DRP2, DSCC1, DTL, DUSP14, DUSP23, E2F1, E2F2, E2F3, EBF2, EBF4, EEF2K, EFCAB12, EFEMP1, EGR1, EGR2, EIF2AK3, EIF4EBP1, ELL, ELOVL2, EMB, EMID1, EMILIN3, EMP2, EPHX1, ERI1, ESPL1, ETV5, EXOC8, EXTL2, EZH1, FAM107A, FAM111B, FAM222A, FANCD2, FANK1, FAS, FBLN7, FBXO17, FGF9, FGFBP2, FGFBP3, FGFR1OP2, FGFRL1, FLCN, FOS, FOSB, FOSL1, FOXM1, FOXN4, FOXO1, FRMD3, FUT3, FZD2, GADD45B, GALNT12, GAN, GATD1, GCNA, GDF10, GDF15, GDPD2, GEN1, GFOD1, GFRA1, GINS1, GINS2, GINS3, GJA1, GLB1L, GLB1L3, GM2A, GMNN, GOLGA4, GOLGA5, GOLGB1, GPC3, GPSM3, GPT2, GRIN2A, GSTZ1, H2AX, HBS1L, HCFC2, HDIP1, HELLS, HERPUD1, HES4, HES6, HEY1, HM13, HMGN3, HSD17B14, HSD17B8, HSPA9, HYOU1, IARS1, IFI27, IFT25, IFT81, IGFBP4, IGFBP5, IL13RA1, IL20RB, IMPA2, INAVA, ING5, INHBE, INO80D, INSIG1, INSIG2, INTU, IQGAP3, IRS2, JDP2, JMJD1C, JMY, JRK, KANK2, KCNA3, KCTD16, KCTD17, KIF11, KIF19, KIF20A, KIF23, KIF4A, KIF9, KIFC1, KLF10, KLF15, KLHDC8A, KLHDC9, KLHL11, KLHL15, KLHL28, KLRG1, L3MBTL4, LARP4B, LCORL, LENG8, LIG1, LIN7C, LMNB1, LMO4, LPL, LRIF1, LRMDA, LRRC8A, LTBP1, LUC7L3, LUM, LVRN, LY6E, LYSMD3, MACC1, MAFB, MAGEL2, MAP7D3, MAPK11, MAPK15, MAT2A, MBNL2, MCM10, MCM2, MCM3, MCM4, MCM5, MCM6, MED11, MEF2C, MEGF6, MEIKIN, METTL3, MFAP2, MFGE8, MFNG, MIDEAS, MIS18BP1, MKI67, MKRN3, MMP2, MMRN1, MMS22L, MRPL24, MSH5, MTHFD2, MYADML2, MYBL2, MYC, MYLK, MZF1, NADK2, NAMPT, NANS, NCAPD2, NCAPH, NCK1, NCOA7, NDC1, NDE1, NDRG2, NDST1, NEK7, NEMP1, NES, NEU1, NFAT5, NFE2L2, NFIA, NFIL3, NFKB2, NFKBIE, NFXL1, NID1, NKAIN2, NKTR, NME5, NOG, NOTCH4, NR4A1, NR4A3, NRBP2, NRGN, NTSR1, NUCB2, NUDT1, NUDT4, NUSAP1, OAF, OLFML2B, OLIG3, OPCML, OPHN1, ORC1, ORC6, OSBP, OSBPL6, OTUD1, P3H2, PABIR2, PABPN1, PAICS, PAK6, PAQR4, PAQR6, PBK, PBXIP1, PCDH20, PCED1A, PCK2, PCLO, PCNA, PDGFC, PDLIM1, PDP2, PDXK, PEX11A, PFN2, PGAM5, PGAP3, PGF, PGGHG, PGPEP1, PHC3, PHGDH, PHKA2, PHLDB3, PIANP, PID1, PIF1, PIGN, PIMREG, PKIB, PLCD1, PLCE1, PLD2, PLD6, PLEKHB1, PLEKHF2, PLEKHH3, PLEKHM1, PLK2, PLK4, PLPPR4, PMAIP1, PNMA3, POGLUT3, POLA2, POLD3, POLR2A, POP5, PPIF, PPIL4, PPP1R15B, PPP1R3B, PPP1R3C, PPP2R2B, PPP3CC, PREX2, PROCA1, PROM1, PSPH, PSRC1, PTCHD4, PTGFRN, PTN, PTPN18, PURA, PUS7, PYCR1, PYCR3, QTRT1, RAB39B, RAB5A, RABL2A, RAD17, RAD51, RAD51AP1, RASSF7, RBBP7, RBL1, RBM41, RC3H1, RECQL4, RELB, RENBP, RFC3, RGPD5, RIGI, RILPL1, RIOK3, RMI2, RND1, RNF113A, RNF169, RNF24, RO60, RORA, RRBP1, RRM1, RRM2, RRS1, RYR3, SAFB2, SAMD4A, SAPCD1, SAPCD2, SAR1B, SARS2, SCARA3, SDC1, SDC4, SDHAF3, SEC22A, SEC23B, SEC24A, SEC24D, SECISBP2, SELENOS, SEMA4A, SEPTIN10, SERTAD1, SESN2, SETD4, SFRP2, SFXN2, SGK3, SGO2, SHISA2, SHMT1, SHMT2, SIAH2, SIM1, SIRPA, SIX4, SLC10A7, SLC18A1, SLC18B1, SLC19A1, SLC1A4, SLC1A5, SLC30A1, SLC35G1, SLC39A14, SLC3A2, SLC44A3, SLC4A4, SLC6A16, SLC7A1, SLC7A11, SLC7A3, SLC7A5, SMC2, SMC4, SMIM14, SNCA, SND1, SNRPA, SNX18, SOCS2, SOX1, SP8, SPAG17, SPAG6, SPAG8, SPARCL1, SPOCK1, SPTY2D1, SRPRB, SRSF5, SSR1, SSR3, ST6GALNAC3, STC2, STK10, STXBP6, SUGT1, SUSD2, SYDE2, SYNJ1, TAF1D, TAGLN, TARS1, TAS2R5, TBL2, TCF19, TEX9, TGDS, TIMELESS, TIMM44, TIMP3, TIPARP, TK1, TK2, TKTL1, TLN2, TMEM107, TMEM168, TMEM17, TMEM214, TMEM218, TMEM254, TMEM263, TMEM39A, TMSB4Y, TNFAIP8, TNFRSF10D, TNFRSF13C, TNXB, TOP2A, TPBG, TRAF5, TRIB3, TRIL, TRIM23, TRIM45, TRIM73, TRMO, TROAP, TRPC3, TRPM4, TRPS1, TSC22D3, TSPAN19, TSPYL2, TTC14, TTC31, TTF2, TTK, TUBA1B, TUBB4B, TUBE1, TUFT1, TUG1, TVP23B, TYMS, TYW5, UBE2B, UBE2C, UBN2, UBR3, UBTF, UGDH, UHMK1, UHRF1, ULBP1, UNC50, UQCRHL, USP15, USP43, UTY, VCPIP1, VEGFA, VWA1, VXN, WDR76, WDR88, WHAMM, WNT7B, WNT8B, WSB1, XBP1, XPOT, XRCC2, YARS1, YBX3, YEATS4, ZBTB43, ZBTB49, ZBTB7B, ZCCHC8, ZDBF2, ZDHHC16, ZMAT3, ZMAT4, ZNF264, ZNF433, ZNF442, ZNF519, ZNF525, ZNF543, ZNF555, ZNF79, ZNF805, ZNF844, ZNF878, ZWINT, ZXDB
